Paper: PMC10584674
Gene lists read by software from the paper's tables and supplementary files (Rummagene). Names were converted to human gene symbols, whatever the organism studied; row order is not kept.

Column: 41586_2023_6621_MOESM14_ESM.xlsx-Fig_5a-gene_name
Caption: **Source data**  Source Data Extended Data Fig. 5
Genes (17): AREG, CSF2, CXCL1, CXCL11, CXCL2, CXCL3, CXCL8, EREG, FGF2, HGF, ICAM1, IL1A, IL1B, IL6, ILF3, SERPINB2, TNFRSF1B

Column: 41586_2023_6621_MOESM14_ESM.xlsx-Fig_5b-gene
Caption: **Source data**  Source Data Extended Data Fig. 5
Genes (188): ABCA1, ACKR3, AREG, ATF3, ATP2B1, B4GALT1, B4GALT5, BCL2A1, BCL3, BCL6, BHLHE40, BIRC2, BIRC3, BMP2, BTG1, BTG2, BTG3, CCL2, CCL20, CCL5, CCN1, CCND1, CCNL1, CCRL2, CD44, CD69, CD83, CDKN1A, CEBPB, CEBPD, CFLAR, CLCF1, CSF1, CSF2, CXCL1, CXCL10, CXCL11, CXCL2, CXCL3, CXCL6, DENND5A, DNAJB4, DRAM1, DUSP1, DUSP4, DUSP5, EDN1, EFNA1, EGR1, EGR2, EHD1, EIF1, ETS2, F2RL1, F3, FJX1, FOS, FOSB, FOSL1, FOSL2, FUT4, G0S2, GADD45A, GADD45B, GCH1, GEM, GFPT2, HBEGF, HES1, ICAM1, ID2, IER2, IER3, IER5, IFIH1, IFIT2, IFNGR2, IL15RA, IL1A, IL1B, IL23A, IL6, IL6ST, IL7R, INHBA, IRF1, IRS2, JAG1, JUN, JUNB, KDM6B, KLF10, KLF2, KLF4, KLF6, KLF9, KYNU, LAMB3, LDLR, LIF, LITAF, MAFF, MAP2K3, MAP3K8, MARCKS, MCL1, MSC, MXD1, MYC, NAMPT, NFAT5, NFE2L2, NFIL3, NFKB1, NFKB2, NFKBIA, NFKBIE, NINJ1, NR4A1, NR4A2, NR4A3, OLR1, PANX1, PDE4B, PDLIM5, PER1, PFKFB3, PHLDA1, PHLDA2, PLAU, PLAUR, PLK2, PLPP3, PMEPA1, PNRC1, PPP1R15A, PTGER4, PTGS2, PTPRE, PTX3, RCAN1, REL, RELA, RELB, RHOB, RIGI, RIPK2, RNF19B, SAT1, SDC4, SERPINB2, SERPINB8, SERPINE1, SGK1, SIK1, SLC16A6, SLC2A3, SLC2A6, SMAD3, SNN, SOCS3, SOD2, SPHK1, SPSB1, SQSTM1, STAT5A, TANK, TAP1, TGIF1, TIPARP, TNC, TNFAIP2, TNFAIP3, TNFAIP6, TNFAIP8, TNFSF9, TNIP1, TNIP2, TRAF1, TRIB1, TRIP10, TSC22D1, TUBB2A, VEGFA, YRDC, ZBTB10, ZC3H12A, ZFP36

Column: 41586_2023_6621_MOESM8_ESM.xlsx-Fig_5e-gene
Caption: **Source data**  Source Data Fig. 5
Genes (33): AGRN, BST2, CCL5, CMPK2, CXCL10, DTX3L, EIF2AK2, GBP3, IFI16, IFI44, IFIH1, IFIT1, IFIT3, IRF7, ISG15, LGALS3BP, NELL2, OAS1, OASL, PARP12, PARP14, PARP9, RIGI, RNF213, RTP4, SAMD9L, SP100, STAT1, STAT2, TOR3A, UBE2L6, USP18, XAF1

Column: 41586_2023_6621_MOESM6_ESM.xlsx-Fig_3c-gene_name
Caption: **Source data**  Source Data Fig. 3
Genes (14): CSF2, CXCL1, CXCL11, CXCL2, CXCL3, CXCL8, HGF, ICAM1, IGFBP7, IL1A, IL1B, IL6, IL7, TNFRSF11B

Column: 41586_2023_6621_MOESM6_ESM.xlsx-Fig_3d-cytokine_array_data_normalised
Caption: **Source data**  Source Data Fig. 3
Genes (5): CCL7, CXCL1, CXCL10, IL15, IL6

Column: 41586_2023_6621_MOESM6_ESM.xlsx-Fig_3l-gene_name
Caption: **Source data**  Source Data Fig. 3
Genes (38): AURKB, BIRC5, BUB1, CCNA2, CCNB1, CCNF, CDC20, CDC25C, CDC6, CDC7, CENPE, CENPF, CHEK1, CKS2, DDX11, DHFR, DNMT1, E2F3, EXOSC9, FEN1, MAD2L1, MCM3, MCM4, MCM5, MCM6, MKI67, NASP, PCNA, PKMYT1, PLK1, PRIM1, PTTG1, RFC1, RRM1, RRM2, TOP2A, TYMS, UNG

Column: 41586_2023_6621_MOESM11_ESM.xlsx-Fig_2l-gene_name
Caption: **Source data**  Source Data Extended Data Fig. 2
Genes (87): ATP5F1A, ATP5F1B, ATP5F1C, ATP5F1D, ATP5F1E, ATP5MC1, ATP5MC2, ATP5MC3, ATP5ME, ATP5MF, ATP5MG, ATP5PB, ATP5PD, ATP5PF, ATP5PO, COX10, COX11, COX15, COX17, COX4I1, COX5A, COX5B, COX6A1, COX6B1, COX6B2, COX6C, COX7A1, COX7A2, COX7A2L, COX7B, COX7C, COX8A, COXFA4, COXFA4L2, CYC1, CYCS, NDUFA1, NDUFA10, NDUFA11, NDUFA12, NDUFA13, NDUFA2, NDUFA3, NDUFA5, NDUFA6, NDUFA7, NDUFA8, NDUFA9, NDUFAB1, NDUFB1, NDUFB10, NDUFB11, NDUFB2, NDUFB3, NDUFB4, NDUFB5, NDUFB6, NDUFB7, NDUFB8, NDUFB9, NDUFC1, NDUFC2, NDUFC2-KCTD14, NDUFS1, NDUFS2, NDUFS3, NDUFS4, NDUFS5, NDUFS6, NDUFS7, NDUFS8, NDUFV1, NDUFV2, NDUFV3, SDHA, SDHB, SDHC, SDHD, UQCR10, UQCR11, UQCRB, UQCRC1, UQCRC2, UQCRFS1, UQCRH, UQCRHL, UQCRQ

Column: 41586_2023_6621_MOESM19_ESM.xlsx-Fig_10c-FC
Caption: **Source data**  Source Data Extended Data Fig. 10
Genes (10): CCL2, CCL5, CXCL9, IL10, IL15, IL17A, IL6, IL7, LIF, VEGFA
